Paper: PMC9024379
Gene lists read by software from the paper's tables and supplementary files (Rummagene). Names were converted to human gene symbols, whatever the organism studied; row order is not kept.

Column: main.nxml--Biomarker
Caption: these biomarker candidates, the commercial availability of antibodies and recombinant protein standards was evaluated (**Table 3**)  Biomarker selection and prioritization based on reagent availability, cross-reactivity, and detection in dorsal root gangliaMSD R-plex kitUCH-L1NF-LIBA1CNPaseMAP2GFAPTau (total)
Genes (5): AIF1, CNP, GFAP, MAP2, NEFL
